Source: Rummagene, which extracts columns of genes from supplementary tables. Genes are given as human symbols even where the study used another organism, and not in the table's order.

Genes (21): ITGAM ICA1 FCGR2A ATG5 TREX1 CRP SCUBE1 STAT4 LYN PTPN22 XKR6 BANK1 NMNAT2 TNFAIP3 PXK IRF5 MECP2 PDCD1 IRAK1 FCGR3B UBE2L3
Column: v1.xml-Table_1-Gene

Paper: PMC3144759
